Paper: PMC2855687
Source: Rummagene, which extracts columns of genes from supplementary tables. Genes are given as human symbols even where the study used another organism, and not in the table's order.

Column: v1.xml-Table_1-A_The_database_identifiers_target_sequence_and_related_information_for_each_SNPanalyzed_in_this_study; v1.xml-Table_2-Locus
Genes (5): TDO2, MCHR2, HCAR3, MCHR1, MC5R
